Paper: PMC9247042
Gene lists read by software from the paper's tables and supplementary files (Rummagene). Names were converted to human gene symbols, whatever the organism studied; row order is not kept.

Column: v1.xml-TABLE_1-Gene_symbol
Genes (20): HSCB, HSPA9, ISCA1, GLRX5, GLRX3, PCBP1, CIAO1, BOLA1, BOLA2, NFU1, FXN, NDUFAB1, NUBP2, NUBP1, ISCA2, ISCU, FDXR, NFS1, IBA57, BOLA3
